Paper: PMC10786715
Gene lists read by software from the paper's tables and supplementary files (Rummagene). Names were converted to human gene symbols, whatever the organism studied; row order is not kept.

Column: 41588_2023_Article_1600.nxml--Candidate_genes
Caption: 260–2,200 donors. We clumped variants with high linkage disequilibrium (LD) to identify more than **1**  Genetic regions associated with whole-blood perturbation response traitsTMCO4RHCEGBP6COL11A1DNAH14, LBRTRIM58BMPR2RFTN1CDHR4-UBA7, IP6K1SLC38A3HYAL3, RASSF1DOCK3ARHGEF3LINC00879KLF3, KLF3-AS1TLR1, TLR6, TLR10LINC01098CASP3-ACSL1SCGNHFE-TRIM38HDAC9DFNA5, OSBPL3CREB5CDK6GARIN1BCSMD1DEFA10PKDM4CPTPRDPFKPHK1AP2A2GALNT18OR5AK2, OR5AK4PPRG2, SLC43A3TMEM135HEPHL1, PANX1NCAM1CAPS2WDR66RNASE3RNASE2DLGAP5BCL2A1SMOXNELFCDTUBB1
Genes (33): AP2A2, ARHGEF3, BCL2A1, BMPR2, CAPS2, CDK6, CFAP251, COL11A1, CREB5, CSMD1, DLGAP5, DOCK3, GALNT18, GARIN1B, GBP6, HDAC9, HK1, KDM4C, NCAM1, NELFCD, PFKP, PTPRD, RFTN1, RHCE, RNASE2, RNASE3, SCGN, SLC38A3, SMOX, TMCO4, TMEM135, TRIM58, TUBB1
